Source: Rummagene, which extracts columns of genes from supplementary tables. Genes are given as human symbols even where the study used another organism, and not in the table's order.

Genes (158): ABCB1, ACAA1, AGO2, ALAS1, ALDOA, AMD1, AP2S1, APOM, AQP3, ARRB2, ASNS, ATF3, ATP6V1C1, ATP6V1F, BAK1, BCL2L11, BID, BMP2, BSG, BTG1, BTG2, BTG3, C4BPB, CA2, CASP3, CCK, CCND3, CCNE1, CDC34, CDC5L, CDK2, CDKN1C, CDKN2B, CDO1, CEBPG, CHKA, CHRNA5, CLCN2, CLTB, CNP, COL2A1, CREG1, CTSV, CXCL2, CYB5B, CYB5R1, CYP1A1, DDX21, DGAT1, DLG4, DNAJA1, DNAJB1, E2F5, EIF2S3, EIF5, ENO2, EPCAM, EPHX1, FEN1, FGF18, FKBP4, FMO1, FOS, FOSB, FURIN, GAL, GCH1, GGH, GLS, GPX3, GRINA, GRPEL1, H2AX, HLA-F, HMOX1, HNRNPU, HSPA13, HSPA2, HTR7, HYAL2, ICAM1, IGFBP2, IL6, IL6ST, IRF1, JUNB, KCNH2, KLHDC3, LHX2, LYN, MAOA, MAPK8IP2, MARK2, MGAT1, MMP14, MRPL23, MSX1, NAT1, NFKBIA, NKX2-5, NPTX2, NPTXR, NR4A1, NTRK3, NUP58, NXF1, OLFM1, ONECUT1, PARP2, PDAP1, PDLIM3, PLCL1, POLE3, POLG2, POLR2H, PPAT, PPIF, PPP1R2, PPT1, PRKACA, PRKCD, PRPF3, PSMC3, PTPRD, RAB27A, RASGRP1, RET, RFC4, RHOB, RPN1, RRAD, RXRB, SELENOW, SHOX2, SIGMAR1, SLC25A4, SLC6A12, SLC6A8, SOD2, SPR, SQSTM1, STARD3, STIP1, STK25, SULT1A1, TACR3, TAP1, TARS1, TCHH, TFRC, TGFBRAP1, TMBIM6, TST, TUBA4A, TYRO3, UROD, WIZ, YKT6
Column: DataSheet1.csv--x; Table1.xlsx-Data_Sheet_2-Table_S1_191_genes_included_in_the_HALLMARK_UV_RESPONSE_dataset

Paper: PMC12510869
